Paper: PMC6343755 (part 2 of 2)
Gene lists read by software from the paper's tables and supplementary files (Rummagene). Names were converted to human gene symbols, whatever the organism studied; row order is not kept.

Column: oncotarget-10-30-s002.xlsx-beta-alpha_ratio-Unnamed_0
Caption: and FGFR1β expression levels or FGFR1β/FGFR1α ratio, some are overlapped between these DEG analyses (**Supplementary Excel file: DEG FDR0.001**)
Genes (1685): A2ML1, ABCA13, ABCA4, ABCA6, ABCA9, ABCC12, ABCC8, ABTB3, ACADL, ACADSB, ACAP1, ACE2, ACSL5, ACTA2, ACTBL2, ACTG2, ACTL6B, ACY3, ADAM12, ADAM33, ADAM8, ADAMTS10, ADAMTS14, ADAMTS15, ADAMTS16, ADAMTS19, ADAMTS2, ADAMTS3, ADAMTS4, ADAMTS5, ADAMTS7, ADAMTSL4, ADCY1, ADCY2, ADCY5, ADGRE1, ADGRF1, ADGRG3, ADM, ADRA2C, ADTRP, AEBP1, AFF3, AGPAT4, AGR2, AGR3, AICDA, AIM2, AJM1, AK5, AK7, AKR1B1, AKR1B15, AKR1C1, AKR1C2, AKR1E2, AKR7A3, AKR7L, ALDH1A2, ALDH1A3, ALDH1L2, ALDH2, ALOX12B, ALOX15B, ALOX5, ALOX5AP, ALPK2, AMBP, AMDHD1, AMER3, AMTN, AMY1A, AMZ1, ANGPTL1, ANGPTL2, ANGPTL4, ANK1, ANKRD1, ANKRD31, ANKRD35, ANKRD53, ANKS1B, ANO5, ANPEP, ANTXR1, ANXA1, ANXA13, ANXA3, ANXA8, APBA2, APC2, APCDD1L, APLP1, APOD, AQP3, AQP5, AQP9, ARFGEF3, ARHGAP22, ARHGAP23, ARHGAP28, ARHGAP9, ARHGEF38, ARHGEF4, ARK2C, ARL4C, ARNT2, ARSG, ARSI, ARSL, ART3, ASB15, ASB16, ASB2, ASCL1, ASGR2, ASH2L, ASPN, ASS1, ASTN2, ATF3, ATP10A, ATP13A4, ATP13A5, ATP1A3, ATP2A3, ATP6V0D2, ATP6V1B1, ATP9A, ATRNL1, AZU1, B3GNT3, B3GNT5, BACH2, BAG4, BANK1, BARX1, BATF3, BBOX1, BCAS1, BCAT1, BCL11A, BCL2, BCL2A1, BCL2L14, BEAN1, BEND6, BEX1, BGN, BHLHE22, BHMT2, BICC1, BIN2, BIRC3, BMP1, BNC2, BOC, BPI, BRDT, BRF2, BRSK2, BSN, BST1, BTBD8, BTG3, BTLA, C10orf90, C11orf86, C12orf60, C1QL2, C1QTNF1, C1QTNF2, C1R, C1S, C1orf116, C2CD4A, C2CD4B, C2CD4C, C3, C5AR2, C5orf46, C6orf141, C6orf15, CA12, CA14, CA6, CA8, CA9, CACNA1H, CACNA2D2, CADM2, CALB1, CALB2, CALHM1, CALHM6, CAMK2A, CAPN2, CAPN6, CARD11, CARD16, CARD9, CARMIL3, CASKIN1, CASP1, CASP4, CASTOR2, CATIP, CATSPER1, CAVIN1, CAVIN3, CBR3, CCBE1, CCDC170, CCDC183, CCDC185, CCDC196, CCDC74A, CCDC74B, CCDC8, CCDC80, CCIN, CCL11, CCL13, CCL17, CCL18, CCL2, CCL20, CCL22, CCL26, CCL5, CCL7, CCL8, CCN1, CCN2, CCN4, CCN5, CCND1, CCNJL, CCR2, CCR3, CD163L1, CD177, CD19, CD1A, CD1E, CD2, CD207, CD244, CD247, CD27, CD37, CD38, CD3D, CD3E, CD3G, CD40, CD40LG, CD48, CD5, CD52, CD6, CD69, CD7, CD70, CD74, CD79A, CD79B, CD82, CD8B, CD96, CD99, CDC42EP5, CDH11, CDH15, CDH3, CDH7, CDHR1, CDKL2, CDO1, CDSN, CDYL2, CEACAM4, CELF3, CELF4, CELSR2, CELSR3, CEMIP, CES1, CFAP20DC, CFAP221, CFAP57, CFAP58, CFAP61, CFAP91, CFB, CGA, CH25H, CHGA, CHGB, CHI3L1, CHI3L2, CHL1, CHRM1, CHRNB2, CHRNE, CHST11, CHST3, CHST4, CHST6, CILP, CILP2, CITED4, CKMT1B, CLCA2, CLCN4, CLCNKA, CLDN1, CLDN14, CLDN8, CLEC11A, CLEC2B, CLEC4E, CLEC5A, CLEC7A, CLMP, CLPSL1, CLSTN2, CLXN, CMKLR2, CMTM3, CMTM7, CNGA1, CNGB1, CNGB3, CNN1, CNN2, CNN3, CNR1, CNTN1, CNTN6, COL10A1, COL11A1, COL11A2, COL12A1, COL13A1, COL16A1, COL1A1, COL1A2, COL22A1, COL2A1, COL3A1, COL5A1, COL5A2, COL5A3, COL6A1, COL6A2, COL6A3, COL6A5, COL6A6, COL8A1, COL8A2, COL9A3, COMP, COPZ2, CORIN, CORO1A, COTL1, COX6C, CP, CPA4, CPA5, CPB1, CPLX1, CPLX2, CPNE8, CPXM1, CPZ, CR1, CR1L, CR2, CREB5, CRHR1, CRISP2, CRISPLD2, CRLF1, CRTAM, CRYAB, CRYBG2, CRYM, CSDC2, CSF2RA, CSMD2, CSMD3, CSRP2, CST5, CST6, CST7, CST9, CST9L, CTHRC1, CTLA4, CTNND2, CTSK, CTSW, CTTNBP2, CUX2, CWH43, CX3CL1, CXCL1, CXCL10, CXCL11, CXCL12, CXCL13, CXCL2, CXCL3, CXCL5, CXCL6, CXCL8, CXCR3, CXCR5, CXXC4, CYB5R2, CYP11A1, CYP1B1, CYP24A1, CYP26A1, CYP27C1, CYP39A1, CYP4F3, CYS1, CYTIP, DACH1, DACT1, DAPP1, DCDC1, DCHS2, DCLK2, DCN, DCPH1, DCX, DDHD2, DDI2, DDIT4, DEFB1, DEPDC7, DEPP1, DERL3, DEUP1, DISP2, DISP3, DKK1, DKKL1, DLGAP1, DLGAP3, DLX5, DMBT1, DMD, DMRTA1, DNAI1, DNAJC12, DNAJC6, DNALI1, DOK5, DPF3, DPP4, DPT, DPYSL3, DRC11, DRD4, DSCAML1, DTX4, DUOX2, DUOXA1, DUOXA2, DUSP9, DZIP1, ECRG4, EDN1, EDN2, EEF1A2, EFEMP2, EFNA3, EFNA4, EFNA5, EFR3B, EFS, EGFL6, EGFR, EGLN3, EGR1, EHF, EIF5A2, ELFN2, ELN, ELOVL2, ELP2, EMILIN1, EMILIN3, EMP3, EMX1, EMX2, EN1, ENHO, ENPP6, ENTHD1, ENTPD3, ENTPD8, EOMES, EPHA2, EPHA6, EPHB1, EPHB6, EPHX3, EPYC, ERBB4, ERICH3, ERICH5, ERLIN2, ERMN, ERP27, ESR1, ESYT3, ETV7, EVA1A, EVA1C, EVC2, EVI2A, EYA1, EYA4, F13A1, F3, FABP5, FABP7, FAM133A, FAM135B, FAM171A1, FAM180A, FAM181B, FAM20A, FAM222A, FAM234B, FAM3D, FAM89A, FANCD2OS, FAP, FAS, FAT3, FBLIM1, FBLL1, FBLN1, FBLN2, FBLN5, FBN1, FBP1, FBXO15, FBXO32, FCAMR, FCER2, FCGR2B, FCHO1, FCN1, FCN2, FCRL1, FCRL2, FCRL4, FCRL5, FCRL6, FCRLA, FCRLB, FDCSP, FERMT1, FERMT3, FEZ1, FFAR2, FGB, FGF5, FGF7, FGFBP1, FGFR1, FGFR3, FHL3, FIBIN, FLNC, FLRT2, FMN1, FMO1, FMO2, FN1, FNDC1, FNDC11, FNDC4, FOLR1, FOSL1, FOXA1, FOXC1, FOXF2, FOXL1, FOXP3, FOXQ1, FPR1, FPR2, FRMPD2, FSCN1, FSD1L, FSIP1, FST, FSTL1, FUOM, FUT1, FUT3, FUT6, FUT7, FXYD1, FXYD2, FXYD5, FXYD7, FZD9, G0S2, GABRA5, GABRE, GABRG2, GABRP, GAD1, GAL, GALNT12, GALNT15, GALNT3, GALNT5, GALNT6, GAS1, GASK1A, GATA3, GATA4, GBGT1, GBP1, GBP5, GCNT2, GDAP1, GDAP1L1, GDF5, GDPD1, GDPD2, GFPT2, GFRA1, GHRH, GHRL, GJA5, GJB2, GLI2, GLIPR1, GLIPR2, GLIS1, GLIS3, GLS2, GLT1D1, GLT8D2, GLYATL2, GNAO1, GNG13, GNLY, GP2, GPAT2, GPAT4, GPC6, GPM6B, GPR132, GPR139, GPR158, GPR161, GPR171, GPR183, GPR26, GPR37L1, GPR55, GPR84, GPR87, GPRIN2, GPX7, GPX8, GRAMD2A, GRAP2, GREB1, GREM1, GREM2, GRIA1, GRIK3, GRIK4, GRIN2C, GRIN2D, GRM2, GRM6, GRP, GSDMC, GSTP1, GTF2A1L, GTSF1, GXYLT2, GYPC, GZMA, GZMB, GZMH, GZMK, GZMM, H2AC15, H2BC13, H2BC21, H3C10, H4C16, HAAO, HACD1, HAMP, HAND2, HAPLN3, HAPLN4, HAS1, HAS2, HCAR1, HCN1, HCN2, HCST, HECW1, HENMT1, HEPACAM2, HEPH, HEPHL1, HHIPL1, HIC1, HK3, HLA-DOB, HLA-DPA1, HLA-DPB1, HLA-DQA1, HLA-DQB1, HLA-DQB2, HLA-DRB1, HLA-DRB5, HLA-F, HMCN1, HMGA2, HMGCLL1, HOGA1, HOXA1, HOXA10, HOXA11, HOXA2, HOXA3, HOXA4, HOXA5, HOXA6, HOXA7, HOXA9, HOXD11, HOXD13, HPSE2, HRCT1, HRH1, HRH3, HS3ST3A1, HS3ST5, HSD17B2, HSPB2, HTR1E, HTR2A, HTRA1, HTRA3, HYCC1, ICAM1, ICAM4, ICAM5, ICOS, ID4, IDO1, IFI27, IFNG, IGDCC3, IGF1R, IGF2, IGF2BP2, IGFBPL1, IGFL1, IGFL2, IGFL3, IGSF21, IGSF9B, IKZF1, IL12A, IL12RB1, IL12RB2, IL15, IL15RA, IL17RE, IL18, IL18RAP, IL19, IL1B, IL1R2, IL21R, IL22RA2, IL2RA, IL2RG, IL32, IL34, IL4I1, IL6, IL6ST, IL7R, INAVA, INHA, INPP5J, INSM1, INSYN2A, IRF4, IRS1, IRX1, IRX6, ISL2, ISLR, ISM1, ITGA11, ITGAM, ITGB2, ITGB4, ITGB6, ITGB7, ITIH6, ITK, ITM2C, ITPRIP, IVL, JAK3, JAML, JDP2, JPH2, JRKL, JSRP1, JUN, KANK4, KAT6A, KBTBD12, KCNA1, KCNC1, KCNC2, KCNE5, KCNG1, KCNG3, KCNH2, KCNH6, KCNJ11, KCNJ15, KCNJ16, KCNJ3, KCNK15, KCNK2, KCNK3, KCNK5, KCNMB4, KCNN1, KCNN4, KCNQ4, KCNQ5, KCNS1, KCNU1, KDELR3, KERA, KIAA1210, KIAA1549L, KIAA1755, KIAA1958, KIF12, KIF19, KIF25, KIF26B, KIFC3, KISS1R, KIT, KLF17, KLHL11, KLHL14, KLHL23, KLK1, KLK10, KLK13, KLK14, KLK2, KLK4, KLK5, KLK6, KLK7, KLK8, KLRB1, KLRD1, KMO, KPNA7, KRT16, KRT17, KRT23, KRT4, KRT40, KRT6A, KRT6C, KRT7, KRT81, KRT83, KRT86, KSR2, KYNU, L3MBTL4, LAIR2, LAMA1, LAMB3, LAMC2, LAMP3, LANCL3, LBP, LCAT, LCK, LCN12, LCN2, LCT, LEFTY2, LEMD1, LETM2, LGALS12, LGALS2, LGALS3, LGALS7B, LGR5, LHX8, LIF, LILRA3, LILRA5, LILRA6, LILRB2, LIN7A, LIPC, LIPG, LMO4, LMTK2, LMX1B, LONRF2, LOX, LOXL1, LOXL2, LOXL4, LPO, LRAT, LRBA, LRCH2, LRFN5, LRIG3, LRMDA, LRP2, LRRC15, LRRC24, LRRC31, LRRC73, LRRIQ4, LRRN4CL, LRTM2, LSP1, LST1, LTA, LTB, LTF, LUM, LY6H, LY9, LY96, LYPD6, LYPD6B, MAB21L4, MACC1, MACROH2A2, MAG, MAGED4, MAGED4B, MAGEL2, MAL, MAP1LC3C, MAP4K1, MAP7D3, MAPK8IP1, MAPK8IP2, MARCO, MCEMP1, MCF2L2, MCTP2, MDFI, MEDAG, MEI1, MESP1, MESP2, MFAP2, MFAP4, MFAP5, MFGE8, MFRP, MGST1, MIA, MID1, MISP, MLPH, MME, MMP1, MMP11, MMP13, MMP14, MMP2, MMP3, MMP7, MMP8, MMP9, MOGAT2, MOXD1, MPP2, MPPED1, MPZL2, MRC2, MRGPRF, MRPS30, MS4A1, MS4A14, MS4A8, MSC, MSLN, MT1M, MUC1, MUC16, MUC2, MUCL1, MXRA5, MXRA8, MYBPC1, MYBPC2, MYL3, MYL9, MYO18B, MYO1H, MYO3B, MYOG, MYPN, MYRIP, MYT1, N4BP2, NAALADL1, NABP1, NALCN, NALF2, NAT16, NBEA, NCAM1, NCCRP1, NCF1, NCMAP, NCOA2, NCR3, NDN, NDNF, NDST4, NEFL, NEFM, NEK5, NELL1, NELL2, NETO1, NEURL1, NEUROD4, NEXN, NFIL3, NGFR, NINJ2, NIPAL4, NKAIN1, NKAIN4, NKG7, NKX3-2, NMI, NNMT, NOG, NOVA1, NOX4, NPAS2, NPTX2, NPY1R, NRCAM, NRG1, NRG2, NRK, NRN1, NRXN1, NSD3, NSG1, NSG2, NT5E, NTF4, NTN4, NTNG1, NTNG2, NUDT10, NUDT11, NUDT8, NUGGC, NXN, NXPH1, NXPH3, NXPH4, OBP2A, OBP2B, OCA2, OGN, OLAH, OLFM1, OLFM2, OLFML2B, OMD, OPRD1, ORM1, ORM2, OSCAR, OSM, OSR1, OXCT2, OXER1, P3H2, P3H3, P4HA3, PADI2, PAEP, PAH, PAQR5, PARD6B, PAX1, PAX2, PBX4, PCBP3, PCDH7, PCLO, PCOLCE, PCOLCE2, PCSK2, PCSK9, PCYT1B, PDCD1, PDCD1LG2, PDE4B, PDE9A, PDGFRA, PDGFRL, PDLIM3, PDLIM4, PDPN, PDZK1IP1, PDZRN3, PDZRN4, PEBP4, PENK, PERP, PEX5L, PFKP, PHF21B, PHGDH, PHGR1, PI3, PID1, PITX1, PITX2, PIWIL4, PKIA, PKNOX2, PLA2G2A, PLA2G4A, PLA2G4F, PLA2G5, PLAC8, PLAC9, PLAGL1, PLAU, PLAUR, PLB1, PLCD4, PLD1, PLEKHD1, PLEKHF1, PLEKHG7, PLIN2, PLPBP, PLPP4, PLPP5, PLPP7, PLPPR3, PLS3, PLTP, PLXDC2, PNLIPRP2, PNMA3, PNMA6A, PNOC, PODN, PODNL1, POMC, POMK, POSTN, POU2AF1, POU2AF2, POU2F2, POU4F1, PPARGC1A, PPM1E, PPP1R14C, PPP1R1A, PPP1R3G, PRDM8, PRELP, PRF1, PRG2, PRICKLE1, PRKCQ, PRMT8, PRODH, PROM1, PRR15, PRR16, PRR18, PRR5L, PRRT2, PRRT3, PRRX1, PRRX2, PRSS1, PRTN3, PSAT1, PSG4, PSMB9, PSORS1C1, PSORS1C2, PSTPIP1, PTCHD1, PTGDR, PTGDS, PTGFR, PTGIR, PTGS2, PTH1R, PTK7, PTPN22, PTPN7, PTPRCAP, PTPRD, PTPRN2, PTX3, PVALB, PXDC1, PYDC1, PYHIN1, RAB11FIP1, RAB39B, RAB3IL1, RAD51AP2, RAET1E, RAET1L, RAMP1, RARRES1, RARRES2, RASAL1, RASEF, RASGRF1, RASGRF2, RASGRP2, RBP5, RCAN1, RCN3, RECK, REEP1, REPS2, RERG, RET, RETREG1, RFLNA, RFX8, RGMA, RGN, RGS1, RGS2, RHBDL2, RHBG, RHCG, RIMKLA, RIMS1, RIMS2, RIMS4, RIN3, RNASE2, RNF157, RNF175, RNF212, ROBO3, ROPN1, ROR1, ROS1, RP1, RPS6KA6, RRAD, RSPO1, RSPO3, RTBDN, RUBCNL, RUNDC3A, RUNX2, RUNX3, S100A1, S100A10, S100A11, S100A16, S100A2, S100A3, S100A4, S100A7, S100A7A, S100A8, S100A9, S100B, S100P, S1PR4, SAA1, SAA2, SALL1, SAMD3, SAMD4A, SBK2, SBSN, SCARF2, SCGB3A1, SCGN, SCN2A, SCN2B, SCNN1B, SCNN1G, SCPEP1, SCRG1, SCRT1, SCT, SDC1, SEC14L5, SELPLG, SEMA3D, SERPINA5, SERPINB2, SERPINB4, SERPINB5, SERPINB7, SERPINE2, SERPINF1, SERPING1, SERPINH1, SEZ6, SEZ6L, SFRP1, SFRP2, SFRP4, SFTPA2, SGCE, SGIP1, SH2D1A, SH2D2A, SH3RF2, SH3RF3, SHISA7, SHISAL2A, SIGLEC14, SIGLEC15, SIRPG, SIT1, SIX1, SIX3, SIX4, SLA, SLA2, SLAMF1, SLAMF6, SLAMF8, SLAMF9, SLC16A10, SLC16A6, SLC17A8, SLC19A3, SLC1A1, SLC1A2, SLC1A3, SLC1A7, SLC22A3, SLC24A2, SLC26A9, SLC27A2, SLC28A2, SLC28A3, SLC2A14, SLC2A5, SLC30A8, SLC34A2, SLC34A3, SLC38A4, SLC38A5, SLC39A12, SLC39A6, SLC44A4, SLC4A10, SLC4A11, SLC4A8, SLC5A1, SLC5A10, SLC6A14, SLC6A16, SLC6A2, SLC7A13, SLC8A2, SLC9B1, SLCO5A1, SLFN12, SLFN13, SLIT1, SLITRK1, SLPI, SLX4IP, SMCO4, SMIM24, SMO, SMOC1, SMPD3, SMYD1, SNAI2, SNAP25, SNCAIP, SNX32, SOCS1, SOCS3, SOD3, SOHLH2, SORCS2, SORCS3, SOX11, SOX6, SOX8, SP140, SP5, SP6, SPARC, SPATA22, SPATA46, SPESP1, SPHK1, SPHKAP, SPI1, SPIB, SPINK1, SPINK4, SPMIP5, SPNS2, SPNS3, SPOCD1, SPOCK1, SPOCK2, SPON1, SPON2, SPP1, SPSB1, SPSB4, SPTBN4, SRMS, SRPX, SRPX2, SRSF12, SSTR5, ST6GAL2, ST8SIA1, ST8SIA2, STAC, STAC2, STAP1, STAT4, STEAP1, STMN3, STX19, SUGCT, SUSD4, SVOP, SVOPL, SYBU, SYCP1, SYCP2, SYNC, SYNDIG1, SYP, SYT1, SYT10, SYT13, SYT3, SYT4, SYT8, TACR1, TACSTD2, TAFA3, TAGLN, TAX1BP3, TBC1D10C, TBC1D9, TBX18, TBX21, TBX3, TBX5, TCF7L1, TCF7L2, TCL1A, TDRD1, TDRD9, TEAD2, TENT5B, TESPA1, TEX29, TF, TFF3, TGFB2, TGFBI, TGM1, TGM3, TGM5, TH, THBS2, THSD4, THY1, TIAM2, TICAM2, TIFAB, TIGIT, TIMD4, TIMP2, TINAGL1, TLCD3B, TLL2, TLR2, TLX3, TM6SF2, TMEM119, TMEM145, TMEM150C, TMEM151A, TMEM156, TMEM158, TMEM200C, TMEM240, TMEM40, TMEM45A, TMEM71, TMEM92, TMIGD2, TMPRSS13, TMPRSS3, TMPRSS6, TNFAIP6, TNFRSF11B, TNFRSF12A, TNFRSF13B, TNFRSF17, TNFRSF4, TNFRSF8, TNFRSF9, TNFSF11, TNFSF12-TNFSF13, TNFSF9, TNIP3, TNNI2, TNNT1, TNNT2, TNNT3, TOX, TOX2, TOX3, TPM2, TPPP, TRABD2A, TRAF3IP3, TRAT1, TREM1, TREML2, TRIM29, TRIM36, TRIM9, TRIP6, TRPM5, TRPM8, TRPV6, TSGA10IP, TSLP, TSPAN13, TSPAN2, TSPAN5, TTC22, TTLL6, TTYH1, TUBA4A, TUBAL3, TUBB6, TWIST2, UBASH3A, UBASH3B, UBD, UBE2E3, UCHL1, UGCG, UGT2B10, UGT2B11, UGT2B7, UGT8, UHMK1, ULBP1, ULBP2, ULBP3, UNC13A, UNC13D, VANGL2, VCAN, VEPH1, VGF, VGLL1, VGLL3, VIL1, VIM, VMO1, VNN1, VPREB3, VSIG2, VSNL1, VSTM2A, VTCN1, VTN, VWA5B2, VWCE, WDR17, WDR31, WDR72, WDR86, WFDC6, WIF1, WNK4, WNT10A, WNT11, WNT2, WNT3, WNT4, WNT5A, WNT5B, WNT6, WNT9A, WTIP, WWP1, XBP1, XG, XIRP1, XKR7, XPNPEP2, YBX3, YPEL4, ZAP70, ZBED2, ZBP1, ZBTB10, ZBTB18, ZC4H2, ZDHHC22, ZFP36, ZFP36L2, ZG16, ZIC1, ZIC4, ZIM2, ZMYND15, ZNF215, ZNF385D, ZNF469, ZNF503, ZNF516, ZNF648, ZNF683, ZNF703, ZPLD1, ZSWIM5
